Paper: PMC5055661
Source: Rummagene, which extracts columns of genes from supplementary tables. Genes are given as human symbols even where the study used another organism, and not in the table's order.

Column: 12918_2016_338_MOESM4_ESM.xlsx-b_SCCs-Name; 12918_2016_338_MOESM4_ESM.xlsx-f_Global_attractor-period2-Global_attractor_for_proliferation_in_the_CACC_network; 12918_2016_338_MOESM4_ESM.xlsx-g_Global_attractor-period6-Global_attractor_for_proliferation_in_the_CACC_network
Genes (40): AKT1 APC ATM BAX BCL2 CASP3 CASP8 CASP9 CCL2 CISH DCX DIABLO FADD FAS FOS GSK3B IFNG IL10 IL4 IL6 JUN MAP2K7 MAP3K1 MAP3K5 MAPK8 MBTPS1 MDM2 MT-CO2 NELFCD PTEN PTPA ROS1 SMAD7 SOD1 SPHK1 STAT3 TGFB1 TNF TP53 ZHX2

Column: 12918_2016_338_MOESM3_ESM.xlsx-f_Global_attractor-Global_attractor_for_apoptosis_in_the_MAPK_network; 12918_2016_338_MOESM2_ESM.xlsx-b_SCCs-Name; 12918_2016_338_MOESM2_ESM.xlsx-g_Global_attractor-Global_attractor_for_proliferation_in_the_MAPK_network
Genes (29): AKT1 ATF2 ATM BCL2 CREB1 DUSP1 EGFR ELK1 FGFR3 FOS FOXO3 FRS2 GAB1 GADD45A GRB2 JUN MAP3K4 MAPK8 MAX MDM2 MYC PDK1 PPP2CA PRRT2 PTEN SIK1 TCEAL1 XYLT2 ZHX2
